Paper: PMC12707158
Gene lists read by software from the paper's tables and supplementary files (Rummagene). Names were converted to human gene symbols, whatever the organism studied; row order is not kept.

Column: 41431_2025_1916_MOESM4_ESM.xlsx-S3-Unnamed_1
Genes (55): ACTC1, ACVR2B, ALMS1, BCOR, BRAF, CASZ1, CBL, CHD7, CRELD1, ELN, FOXH1, GATA4, GATA5, GATA6, GDF1, GJA1, GPC3, HAND1, HAND2, HRAS, JAG1, KDM6A, KMT2D, KRAS, LEFTY2, MAP2K1, MAP2K2, MED13L, MEIS2, MESP1, MYH6, NFATC1, NKX2-5, NKX2-6, NODAL, NOTCH1, NR2F2, NRAS, NSD1, PLD1, PTPN11, RAF1, RBFOX2, RIT1, ROBO1, SHOC2, SMAD6, SOS1, TAB2, TBX1, TBX20, TBX5, TFAP2B, ZFPM2, ZIC3

Column: 41431_2025_1916_MOESM4_ESM.xlsx-S3-Unnamed_2
Genes (123): ABL1, ACTA2, ACTB, ACTC1, ACTG1, ACVR1, ACVR2B, ADAMTS10, ADAMTS17, AFF4, AMMECR1, ARHGAP31, ARID1A, ARID1B, B3GAT3, BCOR, BMPR2, BRAF, C2CD3, CASZ1, CBL, CDK13, CDK9, CDKN1C, CFAP53, CHD4, CHD7, CHRM2, CREBBP, CRELD1, CTC1, DHCR7, DLL4, DOCK6, EFTUD2, EHMT1, EIF2AK4, ELN, ENG, EOGT, EP300, EVC, EVC2, FKTN, FLNA, FLT4, FOXC1, FOXF1, FOXH1, FOXP1, GATA4, GATA5, GATA6, GDF1, GJA1, GJA5, GPC3, HAND1, HAND2, HDAC8, HNRNPK, HOXA1, HRAS, JAG1, KDM6A, KMT2D, KRAS, KYNU, LEFTY2, LZTR1, MED12, MED13L, MEGF8, MEIS2, MMP21, MYCN, MYO18B, MYRF, NAA15, NEXN, NF1, NIPBL, NKX2-5, NKX2-6, NODAL, NONO, NOTCH1, NOTCH2, NR2F2, NSD1, PITX2, PKD1L1, PLD1, PPP1CB, PRDM6, PRKD1, PTPN11, PUF60, RAB23, RAF1, RBM10, RECQL4, RERE, RIT1, SALL4, SMARCB1, SMC1A, SMC3, SOS1, SOS2, STAG2, STRA6, TAB2, TBX1, TBX5, TFAP2B, TGDS, TLL1, TMEM94, TWIST1, ZEB2, ZFPM2, ZIC3

Column: 41431_2025_1916_MOESM4_ESM.xlsx-S3-Unnamed_3
Genes (508): A2ML1, ABCC6, ABCC9, ABL1, ACTA2, ACTB, ACTC1, ACTG1, ACTN2, ACVR1, ACVR2B, ADAMTS10, AEBP1, AFF4, AHI1, AK7, AKAP9, AKT3, ALMS1, ALPK3, AMMECR1, ANK2, ANKRD1, ANKS3, ANKS6, ARHGAP31, ARID1A, ARID1B, ARID2, ARL13B, ARL6, ATRX, B3GAT3, B3GLCT, B9D1, B9D2, BAG3, BBIP1, BBS1, BBS10, BBS12, BBS2, BBS4, BBS5, BBS7, BBS9, BCOR, BGN, BMPR2, BRAF, BRCA2, BRD4, BRIP1, C2CD3, CACNA1C, CACNA2D1, CACNB2, CALM1, CALM2, CALM3, CALR3, CASQ2, CAV3, CAVIN4, CBL, CBS, CC2D2A, CCDC28B, CCDC39, CCDC40, CCNO, CDH2, CDK13, CDKN1C, CENPF, CEP104, CEP120, CEP164, CEP290, CEP41, CEP83, CFAP221, CFAP298, CFAP300, CFAP52, CFAP53, CFAP57, CHD4, CHD7, CIMAP3, CITED2, COL3A1, COL5A1, COL5A2, CPS1, CREBBP, CRELD1, CRYAB, CSPP1, CSRP3, CTNNA3, CTNND1, DAW1, DCDC2, DCHS1, DDX59, DES, DHCR7, DISP1, DLL4, DMD, DNAAF1, DNAAF11, DNAAF19, DNAAF2, DNAAF3, DNAAF4, DNAAF5, DNAAF6, DNAH1, DNAH11, DNAH5, DNAH6, DNAH8, DNAH9, DNAI1, DNAI2, DNAJB13, DNAL1, DOCK6, DOLK, DPF2, DPP6, DRC1, DRC2, DRC4, DSC2, DSG2, DSP, DTNA, DYNC2H1, DYNC2I1, DYNC2I2, DYNC2LI1, DYNLT2B, EFEMP2, EFTUD2, EHMT1, EIF2AK4, ELAC2, ELN, EMD, ENG, EOGT, EP300, ERCC4, ESCO2, EVC, EVC2, EXOC8, EYA4, FANCA, FANCB, FANCC, FANCD2, FANCE, FANCF, FANCG, FANCI, FANCL, FANCM, FAT4, FBLN5, FBN1, FBN2, FHL1, FHL2, FHOD3, FKRP, FKTN, FLNA, FLNC, FLT4, FOXC1, FOXE3, FOXF1, FOXH1, FOXJ1, GAA, GALNT11, GANAB, GAS2L2, GATA1, GATA4, GATA5, GATA6, GATAD1, GDF1, GJA1, GJA5, GLA, GLIS2, GPC3, GPD1L, GRK5, HAND1, HAND2, HCN4, HDAC8, HNRNPK, HOXA1, HPGD, HRAS, HYDIN, IFT122, IFT140, IFT172, IFT27, IFT43, IFT52, IFT57, IFT80, ILK, INPP5E, INTU, INVS, IPO8, IQCB1, IQGAP1, JAG1, JPH2, JUP, KAT6B, KATNIP, KCNA5, KCND3, KCNE1, KCNE2, KCNE3, KCNE5, KCNH2, KCNJ2, KCNJ5, KCNJ8, KCNK3, KCNQ1, KDM6A, KIAA0586, KIAA0753, KIF14, KIF3B, KIF7, KMT2D, KRAS, LAMA4, LAMP2, LDB3, LEFTY2, LMNA, LONP1, LOX, LRRC56, LTBP3, LZTFL1, LZTR1, MAD2L2, MAP2K1, MAP2K2, MAP3K8, MAPK1, MAT2A, MCIDAS, MCTP2, MED12, MED12L, MED13L, MEGF8, MEIS2, MFAP5, MIB1, MKKS, MKS1, MMP21, MNS1, MRAS, MTO1, MYBPC3, MYCN, MYH11, MYH6, MYH7, MYL2, MYL3, MYL4, MYLK, MYLK2, MYO6, MYOZ2, MYPN, MYRF, NAA15, NEBL, NEK1, NEK8, NEXN, NF1, NFATC1, NHS, NIPBL, NKAP, NKX2-5, NKX2-6, NME5, NME7, NME8, NODAL, NONO, NOTCH1, NOTCH2, NPHP1, NPHP3, NPHP4, NPPA, NR2F2, NRAP, NRAS, NSD1, NTRK3, NUP155, ODAD1, ODAD2, ODAD3, ODAD4, OFD1, PACRG, PALB2, PDE6B, PDE6D, PDGFRA, PDLIM3, PFKP, PHF6, PIBF1, PIK3CA, PIK3R2, PITX2, PKD1L1, PKD2, PKHD1, PKP2, PLD1, PLN, PLOD1, POC1B, PPCS, PPP1CB, PRDM16, PRDM6, PRKACA, PRKACB, PRKAG2, PRKAR1A, PRKD1, PRKG1, PTPN11, PUF60, RAB23, RAD21, RAD51, RAD51C, RAF1, RAI1, RANGRF, RASA2, RBFOX2, RBM10, RBM20, RBPJ, RECQL4, RERE, RFWD3, RFX2, RIT1, ROR2, RPGR, RPGRIP1L, RPL11, RPL15, RPL26, RPL35A, RPL5, RPS10, RPS17, RPS19, RPS24, RPS26, RPS6KA3, RPS7, RRAS, RRAS2, RSPH1, RSPH3, RSPH4A, RSPH9, RYR2, SALL1, SALL4, SCLT1, SCN10A, SCN1B, SCN2B, SCN3B, SCN4B, SCN5A, SCO2, SDCCAG8, SEMA3E, SGCD, SGCG, SHOC2, SKI, SLC2A10, SLC4A3, SLMAP, SLX4, SMAD2, SMAD3, SMAD4, SMAD6, SMARCA2, SMARCA4, SMARCB1, SMARCC2, SMARCE1, SMC1A, SMC3, SMS, SNTA1, SOS1, SOS2, SOX11, SOX4, SPAG1, SPAG16, SPEF2, SPRED1, STAG2, STK36, STRA6, TAB2, TAFAZZIN, TANGO2, TBC1D32, TBX1, TBX2, TBX20, TBX5, TCAP, TCTN1, TCTN2, TCTN3, TECRL, TEKT1, TFAP2B, TGDS, TGFB2, TGFB3, TGFBR1, TGFBR2, TLL1, TMEM107, TMEM138, TMEM216, TMEM231, TMEM237, TMEM43, TMEM67, TMEM94, TMPO, TNNC1, TNNI3, TNNI3K, TNNT2, TPM1, TRDN, TRIM32, TRPM4, TTC12, TTC21B, TTC8, TTN, TTR, TWIST1, TXNRD2, UBE2T, VCL, WDPCP, WDR19, WDR35, WNT5A, XRCC2, ZEB2, ZFPM2, ZIC3, ZMIZ1, ZMYND10, ZMYND8, ZNF423

Column: 41431_2025_1916_MOESM4_ESM.xlsx-S3-Unnamed_4
Genes (115): ACTC1, ACVR2B, AKT3, ALMS1, ARL6, B9D1, B9D2, BBS1, BBS10, BBS12, BBS2, BBS4, BBS5, BBS7, BBS9, BCOR, BRAF, CBL, CC2D2A, CCDC28B, CCDC39, CCDC40, CCN1, CCNO, CEP290, CFAP298, CFAP53, CHD7, CITED2, CPS1, CRELD1, DNAAF1, DNAAF19, DNAAF2, DNAAF3, DNAAF4, DNAAF5, DNAH11, DNAH5, DNAH8, DNAI1, DNAI2, DNAL1, DRC1, DRC2, DTNA, ELN, FLNA, FOXF1, FOXH1, GATA4, GATA6, GDF1, GJA1, GPC3, HAND1, HRAS, INVS, JAG1, KIF7, KRAS, LEFTY2, MAP2K1, MAP2K2, MCIDAS, MED13L, MKKS, MKS1, MMP21, MYH6, NEK8, NKX2-5, NKX2-6, NME8, NODAL, NOTCH1, NPHP3, NR2F2, NRAS, NSD1, NTRK3, ODAD1, ODAD2, ODAD3, OFD1, PIK3CA, PIK3R2, PITX2, PKD1L1, PTPN11, RAF1, RAI1, RBM10, RIT1, RPGRIP1L, SEMA3E, SHOC2, SMAD6, SOS1, SPAG1, TAB2, TBX1, TBX20, TBX5, TCTN2, TLL1, TMEM216, TMEM231, TMEM67, TRIM32, TTC8, WDPCP, ZFPM2, ZIC3, ZMYND10
